Paper: PMC5316855
Source: Rummagene, which extracts columns of genes from supplementary tables. Genes are given as human symbols even where the study used another organism, and not in the table's order.

Column: ncomms14356-s2.xlsx-Sheet1-Supplementary_Data_1_OncoPPi_Genes_and_Vector_Library_Related_to_Figures_1_2; ncomms14356-s3.xlsx-Sheet1-Unnamed_2; ncomms14356-s3.xlsx-Sheet1-Unnamed_3
Caption: Supplementary Data 1Genes and Vector Library used in this study, Related to Figures 1, 2. The table includes a list of the cancer-associated genes in OncoPPi including the common names, HUGO, Ensemble, GeneID and UniprotID with Uniprot protein and entry name. Also included are the oncogene/tumor suppressor categorization, the insert source, the vector names used in these studies (including Gateway donor vector, GST-fusion-, and Venus-fusion vectors), the GO entry IDs, names and annotations, and the calculated alteration rates in lung adenocarcinoma (LUAD) and lung squamous cancer (LUSC) based on the provisional TCGA datasets. See Supplementary Note 1 in SI for header description
Genes (73): ABCB5, AKT1, AKT1S1, ARAF, AURKA, BECN1, BRAF, CBLB, CBLC, CCND2, CCNE1, CD44, CDC42, CDK4, CDK6, CDKN2A, CDKN2B, CDKN2C, CTNNB1, DACH1, E2F1, EGFR, EPHA2, ERBB2, FGFR4, FOXO1, FZR1, GLIS1, GLIS2, GRM1, HGF, IGF1R, KAT2A, KDELR2, KEAP1, LATS2, MAP2K3, MAP2K6, MAP3K5, MDM2, MDM4, MET, MSH2, MST1, MYC, NF1, NF2, NFIC, NSD3, PDGFRA, PIK3CA, PIK3R1, PTEN, RAF1, RASSF1, RB1, ROS1, SMAD1, SMAD2, SMARCA4, SOX3, SOX4, STK11, STK3, TCF3, TEAD2, TERT, TNFRSF1A, TP53, TSC1, TTYH2, WT1, YAP1

Column: ncomms14356-s2.xlsx-Sheet1-Unnamed_1; ncomms14356-s2.xlsx-Sheet1-Unnamed_3; ncomms14356-s3.xlsx-Sheet1-Supplementary_Data_2_HT_PPI_Screening_Results_and_Analysis_related_to_Figures_1_2; ncomms14356-s3.xlsx-Sheet1-Unnamed_1
Genes (83): ABCB5, AKT1, AKT1S1, ARAF, ARNT, AURKA, BECN1, BRAF, CBLB, CBLC, CCND2, CCNE1, CD44, CDC42, CDK4, CDK6, CDKN2A, CDKN2B, CDKN2C, CTNNB1, DACH1, E2F1, EGFR, EPHA2, ERBB2, FGFR4, FOXO1, FZR1, GLIS1, GLIS2, GRM1, HGF, HIF1A, HRAS, IGF1R, KAT2A, KDELR2, KEAP1, KRAS, LATS2, MAP2K3, MAP2K5, MAP2K6, MAP3K5, MAPK14, MDM2, MDM4, MET, MSH2, MYC, NF1, NF2, NFIC, NSD3, PDGFRA, PIK3CA, PIK3R1, PTEN, RAF1, RASSF1, RB1, RELA, ROS1, SFN, SMAD1, SMAD2, SMARCA4, SOX3, SOX4, STK11, STK3, STK4, TCF3, TEAD2, TERT, TNFRSF1A, TP53, TSC1, TTYH2, WT1, YAP1, YWHAG, YWHAZ
